Paper: PMC10256740
Source: Rummagene, which extracts columns of genes from supplementary tables. Genes are given as human symbols even where the study used another organism, and not in the table's order.

Column: 41467_2023_38923_MOESM5_ESM.xlsx-kinesins_tpm-Symb
Caption: autoinhibitory mechanism in which its stalk inhibits the motor domain in the absence of Hook**3**  Supplementary Data 3
Genes (42): KIF11, KIF12, KIF13A, KIF13B, KIF14, KIF15, KIF16B, KIF17, KIF18A, KIF18B, KIF19, KIF1A, KIF1B, KIF1C, KIF20A, KIF20B, KIF21A, KIF21B, KIF22, KIF23, KIF24, KIF25, KIF26A, KIF26B, KIF27, KIF2A, KIF2B, KIF2C, KIF3A, KIF3B, KIF3C, KIF4A, KIF4B, KIF5A, KIF5B, KIF5C, KIF6, KIF7, KIF9, KIFC1, KIFC2, KIFC3
